Paper: PMC5405183 (part 4 of 6)
Source: Rummagene, which extracts columns of genes from supplementary tables. Genes are given as human symbols even where the study used another organism, and not in the table's order.

Column: mmc3.xlsx-BPRC-Reference_intervals_calculated_from_proteins_detected_in_at_least_10_of_samples_in_BPRC_dataset_150_donors_178_urine_proteomes
Caption: derived from combined BCM and BPRC dataset was designated as the tentative pan-human RIs (**Supplementary Table 3**)  Pan-human reference intervals
Genes (2064): A1BG, A2M, A2ML1, AACS, AARS1, ABAT, ABCB1, ABCB11, ABCB6, ABCD3, ABCD4, ABCE1, ABCF1, ABCF3, ABHD14B, ABI1, ABLIM1, ACAA1, ACAA2, ACAD9, ACADM, ACADS, ACADSB, ACADVL, ACAP2, ACAT1, ACAT2, ACE, ACE2, ACLY, ACO1, ACO2, ACOT11, ACOX1, ACOX3, ACP1, ACP2, ACP3, ACSF2, ACSL1, ACSL3, ACSL4, ACSM2A, ACSM2B, ACSM3, ACSS1, ACSS2, ACSS3, ACTBL2, ACTN1, ACTN4, ACTR1A, ACTR2, ACTR3, ACY1, ACY3, ADAM10, ADAMDEC1, ADH1C, ADH5, ADH6, ADK, ADSS2, AFDN, AFG3L2, AFMID, AGL, AGPS, AGRN, AGT, AGTRAP, AHCY, AHCYL1, AHNAK, AHSA1, AHSG, AIDA, AIFM1, AIMP2, AK1, AK3, AKR1A1, AKR1B1, AKR1B10, AKR1C3, AKR7A2, AKR7A3, AKT2, ALAD, ALB, ALDH16A1, ALDH18A1, ALDH1A1, ALDH1A3, ALDH1B1, ALDH1L1, ALDH1L2, ALDH2, ALDH3A1, ALDH3A2, ALDH3B1, ALDH4A1, ALDH5A1, ALDH6A1, ALDH7A1, ALDH8A1, ALDH9A1, ALDOA, ALDOB, ALDOC, ALOX12, ALOX12B, ALOX15B, ALPL, AMBP, AMN, AMY2A, AMY2B, ANG, ANGPTL2, ANGPTL3, ANGPTL6, ANK1, ANKFY1, ANKRD22, ANO6, ANPEP, ANXA1, ANXA11, ANXA13, ANXA2, ANXA3, ANXA4, ANXA5, ANXA6, ANXA7, ANXA9, AOC1, AOX1, AP1B1, AP1G1, AP1M1, AP1M2, AP1S1, AP2A1, AP2A2, AP2B1, AP2M1, AP3B1, AP3D1, APCS, APEH, APLP2, APMAP, APOA1, APOA4, APOA5, APOB, APOC3, APOD, APOE, APOH, APP, APPL1, APPL2, APRT, AQP1, AQP2, AQP7, ARCN1, ARF4, ARF5, ARF6, ARHGAP1, ARHGAP18, ARHGDIA, ARHGDIB, ARHGEF10L, ARL1, ARL13B, ARL15, ARL3, ARL6, ARL6IP5, ARL8B, ARMC9, ARPC1A, ARPC1B, ARPC2, ARPC3, ARPC5, ARPC5L, ARRDC1, ARSA, ARSB, ARSF, ARSL, ASAH1, ASL, ASPA, ASPDH, ASRGL1, ASS1, ATG3, ATIC, ATL3, ATP12A, ATP1A1, ATP1B1, ATP2A2, ATP5F1A, ATP5F1B, ATP5F1C, ATP5F1D, ATP5MG, ATP5MK, ATP5PB, ATP5PD, ATP5PO, ATP6AP1, ATP6AP2, ATP6V0A1, ATP6V0A4, ATP6V0C, ATP6V0D1, ATP6V0D2, ATP6V1A, ATP6V1B1, ATP6V1B2, ATP6V1C1, ATP6V1C2, ATP6V1D, ATP6V1E1, ATP6V1G1, ATP6V1H, ATP8A1, ATP8B1, ATP9A, ATRN, AZGP1, AZU1, B2M, B3GNT2, B3GNT3, B4GALT1, BAIAP2, BAIAP2L1, BASP1, BBOX1, BCAM, BCAP31, BCAS1, BCKDHA, BDH1, BDH2, BGN, BHMT, BHMT2, BICDL2, BIN1, BKGD, BLMH, BLVRA, BLVRB, BPHL, BPI, BPIFB1, BPIFB2, BPNT1, BROX, BSG, BST1, BTD, BZW1, C11orf52, C1QB, C1QC, C1RL, C1S, C1orf116, C3, C4A, C4BPA, C5, C8B, C9, CA1, CA12, CA2, CA4, CAB39, CAB39L, CACNA2D1, CAD, CALB1, CALML3, CALR, CAMK2D, CAMP, CAND1, CANX, CAP1, CAPG, CAPN1, CAPN2, CAPN5, CAPN7, CAPNS1, CAPS, CAPZA1, CAPZA2, CAPZB, CARHSP1, CARMIL1, CAT, CBR1, CBR3, CC2D1A, CC2D1B, CCDC6, CCM2, CCNY, CCT2, CCT3, CCT4, CCT5, CCT6A, CCT7, CCT8, CD14, CD151, CD177, CD2AP, CD38, CD47, CD55, CD59, CD63, CD81, CD82, CD9, CDC37, CDC42, CDC42BPB, CDC50A, CDC50B, CDH1, CDH15, CDH16, CDHR2, CDHR5, CDK5RAP3, CEACAM1, CEACAM5, CEACAM6, CEACAM7, CEACAM8, CEL, CEP104, CERT1, CES2, CETP, CFB, CFD, CFH, CFI, CFL1, CFL2, CHCHD3, CHID1, CHMP1A, CHMP1B, CHMP2A, CHMP2B, CHMP4A, CHMP4B, CHMP4C, CHMP5, CHMP6, CHP1, CIB1, CILK1, CILP2, CKAP4, CKAP5, CKB, CLCA4, CLDN2, CLEC3B, CLIC1, CLIC3, CLIC4, CLIC6, CLINT1, CLRN3, CLTC, CLTRN, CLU, CMAS, CMBL, CMPK1, CNDP2, CNN3, CNP, CNTN1, COASY, COL15A1, COL18A1, COL4A2, COL6A1, COL6A3, COMT, COPA, COPB1, COPB2, COPE, COPG1, COPG2, COPS2, COPS4, CORO1A, CORO1B, CORO1C, COTL1, COX4I1, COX5A, COX5B, COX7A2, CP, CPB2, CPE, CPM, CPN2, CPNE1, CPNE3, CPNE5, CPNE6, CPNE8, CPPED1, CPQ, CPT1A, CPT2, CPVL, CPXM2, CR1, CRABP2, CRAT, CRB2, CRIM1, CRIP2, CRISP3, CRK, CRKL, CRNN, CROCC, CROT, CRYAA, CRYAB, CRYBG2, CRYL1, CRYM, CRYZ, CS, CSE1L, CSK, CSNK1A1, CSPG4, CSPP1, CSRP1, CST3, CSTA, CSTB, CTDSP1, CTDSPL, CTH, CTNNA1, CTNNB1, CTNND1, CTSA, CTSB, CTSC, CTSD, CTSG, CTSH, CTSZ, CTTN, CUBN, CUL1, CUL3, CUL5, CYB5A, CYB5R1, CYB5R3, CYBA, CYBB, CYBRD1, CYC1, CYFIP1, CYFIP2, CYP4F22, CYRIB, CYSTM1, DAB2, DAD1, DAG1, DARS1, DARS2, DBI, DBNL, DBT, DCD, DCDC2, DCPH1, DCTN1, DCTN2, DCXR, DDAH1, DDAH2, DDB1, DDC, DDOST, DDX1, DDX17, DDX39B, DDX3X, DDX6, DECR1, DERA, DGKA, DGLUCY, DHCR24, DHRS1, DHRS2, DHRS7, DHRS9, DHX9, DIAPH1, DIAPH2, DIP2B, DLAT, DLD, DLST, DMGDH, DMXL1, DNAJA1, DNAJA2, DNAJB1, DNAJC11, DNAJC13, DNAJC5, DNASE1, DNM1L, DNM2, DNPEP, DNPH1, DOCK9, DOP1B, DPEP1, DPP3, DPP4, DPP7, DPT, DPYS, DPYSL2, DSC2, DSC3, DSG1, DSG3, DSP, DSTN, DUOX2, DUSP14, DUSP3, DYNC1H1, DYNC1I2, DYNC1LI1, DYNLL1, DYRK2, EBP, ECH1, ECHDC1, ECHDC3, ECHS1, ECM1, EDIL3, EEA1, EEF1A1, EEF1B2, EEF1D, EEF1G, EEF2, EEFSEC, EFEMP1, EFHD2, EFNB1, EFR3A, EGF, EHD1, EHD4, EHHADH, EIF2S1, EIF2S2, EIF2S3, EIF3A, EIF3B, EIF3D, EIF3E, EIF3F, EIF3H, EIF3I, EIF3L, EIF3M, EIF4A1, EIF4A2, EIF4A3, EIF4E, EIF4G1, EIF4G2, EIF4H, EIF5, EIF5A, EIF6, ELANE, EML2, ENDOD1, ENDOU, ENO1, ENO3, ENOPH1, ENOSF1, ENPEP, ENPP3, ENPP6, EPB41L1, EPHA2, EPHX1, EPHX2, EPPK1, EPRS1, EPS8, EPS8L1, EPS8L2, EPX, ERAP1, ERGIC1, ERLIN1, ERLIN2, ERMP1, ERO1A, ERP29, ERP44, ESD, ESRP1, ESYT1, ETF1, ETFA, ETFB, ETFDH, ETHE1, EVPL, EXOC2, EXOC3, EXOC4, EXOC5, EXOC7, EXOC8, EZR, F11, F11R, F2, F9, FABP1, FABP3, FABP5, FAH, FAM151A, FAM162A, FARSA, FARSB, FASN, FAT4, FBLN1, FBLN5, FBP1, FCGBP, FCN2, FCSK, FDPS, FDXR, FERMT2, FERMT3, FGA, FGB, FGG, FGL2, FH, FKBP1A, FKBP4, FLG, FLG2, FLII, FLNA, FLNB, FLOT1, FLOT2, FMO1, FN1, FN3K, FNBP1L, FNTA, FOLH1, FOLR1, FREM2, FRK, FSCN1, FTCD, FTH1, FTL, FUCA1, FUCA2, G3BP1, G6PD, GAA, GALC, GALE, GALK1, GALK2, GALM, GALNS, GALNT1, GALNT18, GALNT3, GAMT, GAN, GANAB, GAPDH, GART, GAS6, GATD3, GATM, GBA1, GBE1, GBP6, GC, GCA, GCLC, GCN1, GDA, GDI1, GDI2, GDPD3, GET3, GFPT1, GFUS, GGACT, GGCT, GGH, GGT1, GGT6, GHITM, GIPC1, GIPC2, GK, GLA, GLB1, GLG1, GLIPR2, GLO1, GLOD4, GLRX3, GLS, GLTP, GLUD1, GLUL, GLYAT, GM2A, GMDS, GMPPA, GMPPB, GNA11, GNA13, GNA15, GNAI1, GNAI2, GNAI3, GNAQ, GNAS, GNB1, GNB2, GNE, GNG12, GNG5, GNMT, GNPDA1, GNS, GOT1, GOT2, GPC1, GPC3, GPC4, GPD1, GPD1L, GPD2, GPI, GPR155, GPRC5A, GPRC5B, GPRC5C, GPS1, GPT, GPX1, GPX3, GPX4, GRB2, GRHPR, GRTP1, GSN, GSR, GSS, GSTA2, GSTK1, GSTM2, GSTM3, GSTO1, GSTP1, GSTT1, GUSB, GYS1, GYS2, H1-0, HAAO, HACL2, HADH, HADHA, HADHB, HAGH, HARS1, HBB, HBD, HDAC6, HDHD2, HDLBP, HEBP1, HEBP2, HECTD1, HEXA, HEXB, HGD, HGS, HIBADH, HIBCH, HINT1, HINT2, HINT3, HIP1R, HK1, HK2, HK3, HLA-A, HLA-B, HLA-C, HLA-DMB, HLA-DRA, HLA-DRB1, HM13, HMCN1, HMGCL, HMGCS1, HMGCS2, HMOX1, HMOX2, HNMT, HNRNPA1, HNRNPA2B1, HNRNPA3, HNRNPC, HNRNPD, HNRNPH1, HNRNPH2, HNRNPH3, HNRNPK, HNRNPL, HNRNPM, HNRNPU, HNRNPUL2, HOGA1, HP, HPCAL1, HPD, HPGD, HPN, HPRT1, HPX, HRG, HRNR, HSD11B2, HSD17B10, HSD17B11, HSD17B12, HSD17B4, HSD17B8, HSDL2, HSP90AA1, HSP90AB1, HSP90B1, HSPA12A, HSPA2, HSPA4, HSPA4L, HSPA5, HSPA8, HSPA9, HSPB1, HSPD1, HSPG2, HSPH1, HTRA1, HUWE1, HYAL1, HYOU1, IARS1, IARS2, IDE, IDH1, IDH2, IDH3A, IGFALS, IGFBP7, IGLL5, IGSF8, IL18, IL1RN, IL36A, ILF2, ILK, IMMT, IMPA2, IMPDH2, INHBE, INPP5A, INPP5E, IPO5, IPO7, IQGAP1, IQGAP2, ISLR, ISOC1, IST1, ITCH, ITGA3, ITGAM, ITGAV, ITGB1, ITGB2, ITIH1, ITIH2, ITIH3, ITIH4, ITLN1, ITM2B, ITM2C, IVD, IVL, JCHAIN, JUP, KALRN, KARS1, KCTD12, KHK, KIF12, KIF13B, KIF3A, KIF3B, KIF5B, KIFAP3, KL, KLC4, KLK12, KLK13, KLK3, KMO, KNG1, KPNB1, KRAS, KRIT1, KRT1, KRT10, KRT13, KRT14, KRT15, KRT16, KRT17, KRT18, KRT19, KRT2, KRT20, KRT23, KRT3, KRT4, KRT5, KRT6A, KRT6B, KRT6C, KRT7, KRT76, KRT77, KRT78, KRT8, KRT80, KRT85, KRT9, LAMB2, LAMC1, LAMP1, LAMP2, LAMTOR1, LANCL1, LANCL2, LAP3, LARS1, LASP1, LBP, LBR, LCAT, LCN2, LCP1, LDHA, LDHB, LETM1, LGALS3, LGALS3BP, LGALS8, LIN7C, LMAN1, LMAN2, LMNA, LMNB1, LMNB2, LMO7, LONP1, LPL, LRBA, LRG1, LRP2, LRPPRC, LRRC15, LRRC47, LRRC57, LRRK2, LSR, LSS, LTA4H, LTF, LYN, LYPLA1, LYPLA2, LYPLAL1, LYZ, MAB21L4, MACROD1, MACROH2A1, MAGT1, MAL2, MAN1A1, MAN1C1, MAN2A1, MAN2B1, MAN2B2, MAOA, MAOB, MAP2K1, MAP2K2, MAPK1, MAPK13, MAPK14, MAPK3, MARCHF2, MARCKS, MARCKSL1, MASP2, MAT2A, MAT2B, MCCC1, MCCC2, MDH1, MDH2, ME1, MEAK7, MEGF8, MELTF, MEMO1, METAP1, MFAP4, MFGE8, MGAM, MGAT1, MGAT5, MGLL, MGP, MGST1, MGST3, MIF, MINDY1, MITD1, MLEC, MLPH, MME, MMP9, MMRN2, MMUT, MNDA, MPI, MPO, MPST, MRI1, MSN, MSRA, MT-CO2, MTAP, MTCH2, MTHFD1, MUC1, MUC13, MUC21, MUC4, MUC5B, MVB12A, MVB12B, MVD, MVK, MVP, MX1, MXRA5, MXRA8, MYH10, MYH14, MYH9, MYL6, MYO18A, MYO1B, MYO1C, MYO1D, MYO1E, MYO5B, MYO6, MYOC, MYOF, NACA, NADSYN1, NAGA, NAGK, NAGLU, NAMPT, NANS, NAP1L4, NAPA, NAPG, NAPRT, NAPSA, NARS1, NAT8, NAXE, NBEAL2, NCCRP1, NCF1, NCK2, NCKAP1, NCSTN, NDRG1, NDRG2, NDUFA10, NDUFA12, NDUFA13, NDUFA9, NDUFB10, NDUFB4, NDUFB9, NDUFS1, NDUFS2, NDUFS3, NDUFS7, NDUFS8, NDUFV1, NDUFV2, NEBL, NECTIN2, NEDD4L, NEU1, NF2, NFASC, NHERF1, NHERF2, NHLRC2, NIBAN1, NIBAN2, NID1, NIPSNAP1, NIT1, NIT2, NLRX1, NNT, NONO, NPC1, NPC2, NPEPPS, NPHS1, NPHS2, NPLOC4, NPNT, NQO1, NQO2, NRBP1, NSDHL, NSF, NSFL1C, NT5C, NT5C2, NT5C3A, NT5E, NUCB1, NUCB2, NUCLEOLIN, NUMA1, NUTF2, OAF, OGDH, OGDHL, OLA1, OLFM4, OPA1, OPLAH, OPTN, ORM1, OSBP, OSTF1, OTUB1, OXCT1, OXSR1, P2RX4, P4HB, PA2G4, PACSIN2, PACSIN3, PAFAH1B1, PAFAH1B2, PAFAH1B3, PAH, PAICS, PAK4, PALS1, PAPSS2, PARD6B, PARK7, PARP4, PATJ, PBLD, PC, PCBP1, PCBP2, PCCA, PCCB, PCDHGC3, PCK1, PCK2, PCMT1, PCOLCE, PCYOX1, PCYT2, PDCD10, PDCD6, PDCD6IP, PDE8A, PDGFRB, PDHA1, PDHB, PDIA3, PDIA4, PDIA6, PDLIM1, PDLIM2, PDLIM5, PDXK, PDZK1, PDZK1IP1, PEBP1, PEBP4, PEF1, PEPD, PERP, PFKFB2, PFKL, PFKM, PFKP, PFN1, PFN2, PGAM1, PGD, PGK1, PGLS, PGLYRP1, PGLYRP2, PGM1, PGM2, PGM3, PGRMC1, PGRMC2, PHB1, PHB2, PHGDH, PHPT1, PHYHD1, PICALM, PIGR, PIP, PIP4K2C, PIPOX, PITHD1, PITPNA, PITPNB, PKD2, PKLR, PKM, PKN2, PKP1, PKP3, PLA2G15, PLA2G4D, PLA2R1, PLAA, PLAU, PLBD1, PLCD1, PLCG2, PLD3, PLEC, PLEKHA1, PLEKHF2, PLG, PLIN3, PLLP, PLOD1, PLOD3, PLP2, PLPBP, PLPP1, PLS1, PLS3, PLSCR1, PLSCR4, PLXNB2, PMVK, PNP, PNPO, PODXL, POF1B, POMGNT1, POR, PPA1, PPA2, PPCS, PPIA, PPIB, PPIC, PPL, PPME1, PPP1CA, PPP1CB, PPP1R13L, PPP1R21, PPP1R7, PPP2R1A, PPP2R2A, PPP2R5A, PPP4R1, PPT1, PRCP, PRDX1, PRDX2, PRDX3, PRDX5, PRDX6, PREP, PRG2, PRKAA1, PRKAA2, PRKACB, PRKAG1, PRKAR1A, PRKAR2A, PRKCA, PRKCD, PRKCI, PRKCSH, PRKCZ, PRKDC, PRMT5, PROM1, PROM2, PROZ, PRSS23, PRSS8, PRTN3, PRXL2A, PRXL2B, PSAP, PSAT1, PSCA, PSMA1, PSMA2, PSMA3, PSMA4, PSMA5, PSMA6, PSMA7, PSMB1, PSMB2, PSMB3, PSMB4, PSMB5, PSMB6, PSMB7, PSMB8, PSMC1, PSMC2, PSMC3, PSMC4, PSMC5, PSMC6, PSMD1, PSMD11, PSMD12, PSMD13, PSMD14, PSMD2, PSMD3, PSMD5, PSMD6, PSMD7, PSMD8, PSME1, PSME2, PTBP1, PTBP3, PTER, PTGDS, PTGES3, PTGR1, PTGR2, PTK6, PTPA, PTPN1, PTPN11, PTPN13, PTPN23, PTPN6, PTPRJ, PTPRO, PTPRS, PTTG1IP, PURA, PYGB, PYGL, QDPR, QPCT, QPRT, QSOX1, RAB10, RAB11B, RAB11FIP1, RAB11FIP5, RAB12, RAB13, RAB14, RAB17, RAB18, RAB1A, RAB1B, RAB21, RAB22A, RAB23, RAB25, RAB27A, RAB27B, RAB29, RAB2A, RAB33B, RAB34, RAB35, RAB3A, RAB3B, RAB3D, RAB43, RAB5A, RAB5B, RAB5C, RAB6A, RAB7A, RAB8A, RAB8B, RABGGTA, RAC1, RAC2, RACK1, RAD23B, RALA, RALB, RAN, RAP1A, RAP1GDS1, RAP2B, RAP2C, RAPGEF3, RARRES2, RARS1, RASAL1, RBM47, RBP4, RBP5, RDH11, RDH12, RDX, REEP5, RELCH, RENBP, RHCG, RHOA, RHOF, RHOG, RHPN2, RIDA, RILPL2, RIPOR1, RNASE2, RNASE4, RNF13, RNH1, RNPEP, RO60, ROBO4, RP2, RPL10A, RPL11, RPL12, RPL13, RPL13A, RPL14, RPL15, RPL18, RPL18A, RPL21, RPL22, RPL23, RPL24, RPL27, RPL27A, RPL28, RPL3, RPL30, RPL35, RPL4, RPL5, RPL6, RPL7, RPL7A, RPL8, RPL9, RPLP0, RPN1, RPN2, RPS11, RPS12, RPS13, RPS14, RPS15A, RPS16, RPS18, RPS2, RPS20, RPS23, RPS24, RPS3, RPS3A, RPS4X, RPS5, RPS6, RPS6KA1, RPS6KA3, RPS7, RPS8, RPS9, RPSA, RRAS, RRAS2, RTCA, RTCB, RTKN, RTN3, RTN4, RUVBL1, RUVBL2, S100A10, S100A11, S100A14, S100A16, S100A6, S100A8, S100A9, S100P, SACK1H, SACM1L, SAMD9, SAMHD1, SAMM50, SBDS, SBSN, SCAMP2, SCARB2, SCCPDH, SCEL, SCFD1, SCIN, SCP2, SCPEP1, SCRN1, SCRN2, SDC4, SDCBP, SDCBP2, SDF4, SDHA, SDHB, SDR16C5, SDR9C7, SDSL, SEC11A, SEC13, SEC14L2, SEC22B, SEC23A, SEC23B, SEC24C, SEC31A, SEC61A1, SECTM1, SELENBP1, SEMA5A, SEMG1, SEMG2, SEPTIN10, SEPTIN11, SEPTIN7, SEPTIN8, SEPTIN9, SERINC1, SERPINA1, SERPINA3, SERPINA4, SERPINA5, SERPINA6, SERPINA7, SERPINB1, SERPINB12, SERPINB13, SERPINB2, SERPINB3, SERPINB4, SERPINB5, SERPINB6, SERPINC1, SERPIND1, SERPINF1, SERPINF2, SERPING1, SF3B3, SFN, SFPQ, SFRP1, SFXN1, SFXN2, SGPL1, SGSH, SH3BGRL, SH3BGRL3, SH3BP4, SH3GL1, SH3GLB2, SHANK2, SHMT1, SHMT2, SHPK, SIAE, SKIC3, SLC11A2, SLC12A1, SLC12A3, SLC12A6, SLC13A2, SLC13A3, SLC15A2, SLC17A3, SLC17A5, SLC1A1, SLC22A11, SLC22A12, SLC22A13, SLC22A2, SLC22A5, SLC22A6, SLC22A8, SLC23A1, SLC25A1, SLC25A10, SLC25A11, SLC25A12, SLC25A13, SLC25A24, SLC25A3, SLC25A4, SLC25A5, SLC25A6, SLC26A11, SLC26A4, SLC27A2, SLC27A4, SLC28A1, SLC2A1, SLC2A5, SLC31A1, SLC34A1, SLC35F6, SLC36A2, SLC3A1, SLC3A2, SLC44A1, SLC44A2, SLC44A4, SLC47A1, SLC4A1, SLC4A4, SLC5A1, SLC5A10, SLC5A11, SLC5A12, SLC5A2, SLC5A8, SLC5A9, SLC6A19, SLC7A8, SLC7A9, SLC9A3, SLCO4C1, SLK, SMIM1, SMIM24, SMIM5, SMO, SMPD1, SMPDL3B, SMS, SNAP23, SNCG, SND1, SNF8, SNX1, SNX12, SNX18, SNX2, SNX27, SNX3, SNX4, SNX5, SNX6, SNX9, SOD1, SOD2, SOD3, SORD, SORL1, SORT1, SPAG9, SPAST, SPCS2, SPCS3, SPON2, SPP1, SPP2, SPPL2A, SPR, SPRR3, SPTA1, SPTAN1, SPTB, SPTBN1, SPTBN2, SPTLC1, SQOR, SQSTM1, SRC, SRI, SSH3, SSR4, ST13, STAM2, STAMBP, STARD10, STAT1, STAT3, STEAP4, STIP1, STK11, STK24, STK39, STOM, STOML2, STRADB, STRAP, STRN, STT3A, STT3B, STUB1, STX12, STX3, STX7, STXBP1, STXBP2, STXBP3, STXBP4, SUCLA2, SUCLG1, SUCLG2, SUCNR1, SUGT1, SULT1C2, SULT2B1, SUN2, SURF4, SUSD2, SYK, SYNCRIP, SYNGR2, SYPL1, SYT7, SYTL1, SYTL4, TACSTD2, TAGLN2, TALDO1, TAOK1, TAOK3, TAPBP, TARDBP, TARS1, TAX1BP3, TBC1D10A, TBC1D17, TBCD, TC2N, TCAF2, TCN2, TCP1, TECR, TF, TFG, TGFBR3, TGM1, TGM2, TGM3, TGM4, THBS1, THBS4, THEM6, THY1, TIMP1, TJP1, TJP2, TKFC, TKT, TLN1, TLR3, TM7SF3, TM9SF2, TM9SF3, TM9SF4, TMBIM1, TMCO1, TMED10, TMED2, TMED4, TMED9, TMEM106A, TMEM106B, TMEM176B, TMEM192, TMEM205, TMEM256, TMEM33, TMEM43, TMEM63A, TMOD3, TMPRSS11B, TMPRSS11D, TMPRSS11E, TMPRSS2, TMSB4X, TMT1A, TMX1, TNFAIP2, TNPO1, TNPO3, TOGARAM1, TOLLIP, TOM1, TOM1L1, TOM1L2, TOMM40, TOMM70, TP53I3, TPI1, TPM3, TPMT, TPP1, TPP2, TPRG1, TPT1, TRAP1, TREH, TRHDE, TRIM16, TRIM25, TRIM28, TRIM29, TRIM47, TRIP10, TRPV5, TSG101, TSKU, TSN, TSPAN1, TSPAN3, TSPAN6, TSPO, TST, TTC22, TTC38, TTLL12, TTR, TTYH3, TUBA1C, TUBA4A, TUBB, TUBB4A, TUBB6, TUBB8, TUFM, TWF1, TWF2, TXN, TXNDC17, TXNDC5, TXNL1, TXNRD1, TYMP, UBA1, UBA6, UBE2K, UBE2N, UBL3, UBR4, UBXN6, UCHL1, UCHL3, UEVLD, UFL1, UGDH, UGGT1, UGP2, UGT1A6, UGT2A3, UGT2B7, ULK3, UMOD, UMPS, UNC13D, UNC45A, UPB1, UPF1, UPK1A, UPK1B, UPK2, UPK3A, UPK3B, UPP1, UQCRC1, UQCRC2, UQCRFS1, USO1, USP14, USP5, USP7, USP9X, VAC14, VAMP8, VAPA, VARS1, VASN, VASP, VAT1, VAV3, VCL, VCP, VDAC1, VDAC2, VDAC3, VIL1, VIM, VMO1, VNN1, VNN2, VPS25, VPS26A, VPS28, VPS29, VPS35, VPS36, VPS37B, VPS37C, VPS37D, VPS4A, VPS4B, VTA1, VTN, VWA1, WARS1, WASF2, WASHC4, WASHC5, WASL, WDR1, WDR26, XPNPEP1, XPNPEP2, XPO1, XPO7, XPOT, XRCC5, XRCC6, XYLB, YARS1, YES1, YKT6, YOD1, YWHAB, YWHAE, YWHAG, YWHAH, YWHAQ, YWHAZ, ZC3HAV1, ZDHHC1, ZFYVE19, ZG16, ZG16B, ZMPSTE24, ZNF185
